Paper: PMC8690928 (part 7 of 7)
Source: Rummagene, which extracts columns of genes from supplementary tables. Genes are given as human symbols even where the study used another organism, and not in the table's order.

Column: thnov12p0459s5.xlsx-Sheet1-Unnamed_81
Caption: Supplementary dataset 3  Click here for additional data file
Genes (2003): PDLIM2, ZNF302, CLPP, H2BC14, FBXO45, SLC7A8, KLHL17, PMEPA1, CAV2, CCDC22, ABCF3, XKR6, FOXD1, IKZF1, P4HTM, PLD2, SESN1, HOXC6, FABP5, SARS2, TYMP, RASSF8, ZNF76, ASXL3, PSME4, RCL1, HID1, UPB1, ZFYVE28, FAM81A, SEMA5B, ZNF768, DGKE, FRMPD1, ZNF331, CDC14B, SNCAIP, ARHGAP33, CHRNA7, OSCAR, DPEP1, NETO1, FBXO11, INHA, PSMA1, ANKRD12, STAG1, RIN3, MAN1B1, NOTCH1, SYDE2, PARP10, SHROOM1, ADAMTS16, PPM1M, PPP1R14B, VOPP1, NEK6, EN2, DDHD2, ZNF275, PTP4A1, DNAJB14, TMPRSS2, ZNF398, MEX3C, DESI2, PCOLCE, ODC1, CHRD, GNAL, MED12L, GALC, MAP3K2, SSUH2, CAPNS1, SLIT2, BRME1, RBM14, POTEC, POM121L12, AKR7L, TLL1, DGLUCY, RASAL3, SLIT1, NCK2, MNMIP1, AADAT, GNA12, MET, ALG6, CTDSP2, RPL7, EPM2A, SERPINB6, HAUS8, LIAT1, RHPN1, DMRT2, PPP3R1, CARNMT1, KIF1C, KCNA2, INAFM2, UBE2H, PITPNM2, PTBP1, PLEKHO1, YPEL5, GJD2, DGKI, PTPN5, EEF1A2, KDM1A, AKAP9, SH2D4B, ARFRP1, ZDHHC14, RPL28, WDR5, GABBR2, NT5C3B, UNG, GABRE, TWIST1, AKT1, POM121C, CTHRC1, PPP2R2C, TLN1, SIPA1L1, ALG1, SETD1B, FIBP, SLC6A12, CRISP2, ADCY9, HTR7, PARP1, CORO6, ZFYVE9, BANF1, HSP90AA1, ACVR1B, MTMR4, KDM1B, P3H1, UBE2N, AQP5, NAGPA, COA8, KMT5B, COPS8, FGF4, FOXO6, NOL4L, ITGB1BP1, RNF217, ZNF606, EBAG9, UHRF2, NRN1, YAP1, TBX2, ASIC4, GLB1, JMJD8, NRN1L, CERS3, CREBBP, TMEM150A, CENPU, PAWR, UPF1, DDAH1, NPRL2, HES1, HOXA4, LDLRAD4, ZMYM2, COXFA4L2, C2orf81, GAB2, RECQL5, CRIP2, KLF5, DBNL, FAM184A, DAXX, ZIC4, SUN2, TINAGL1, CHODL, PRR33, SNORC, CC2D1A, ROR1, PRCD, SALL3, PLAGL2, CALN1, MMD2, NR4A1, ASIC2, SOCS3, FOXF1, SETD2, NFATC3, TOLLIP, LMF1, PSMG2, MBD3, PDCD2, NUCLEOLIN, TM7SF2, TBR1, SF1, TSLIG3C, RHOT2, DCBLD1, ZBTB38, LRP5, BMP8A, SULT1A1, WSCD1, KCNN1, SEL1L3, PPP1R16B, RITA1, BTBD7, LKAAEAR1, UBE2S, ING5, WEE1, CDKN2C, HPS3, DISP3, CLIP4, UAP1L1, GPR75-ASB3, SNU13, UCHL3, CYC1, IRF2BP2, TMEM175, RBL2, KIF19, INCA1, TARBP1, TADA2A, ZDHHC17, CCND1, SEMA4B, ARHGAP44, UNKL, QPRT, SIM2, KDM2A, WNT5A, PDE8A, ATP1A3, ARHGAP5, HMGB3, CLMB, SPNS2, AREG, C3orf70, AHRR, NOXO1, EDF1, KRABD3, GOLM1, PSTPIP2, PRXL2B, RPS2, HOXA9, ADCY3, SPSB3, ARF1, SLC2A14, PIM3, CYYR1, FOXC1, ATXN7, GRK1, PDS5A, NT5DC1, TSTD1, KLF3, LYPD6, F8A3, RNF151, AGPAT2, LIPE, KLHL10, MRPL38, KCNJ2, ARHGEF33, RBPMS2, CDCA5, PPDPF, TRPS1, HSPE1, ACSL3, DHRS4L2, POMGNT1, EEF1D, RNF123, GPR75, TMEM63A, UBE2C, ANO10, TEAD1, MPRIP, PLD6, PSMG4, RANBP2, SNTB2, DLX6, EGFR, PCSK6, WWC2, NFKBIZ, RELT, RASIP1, FKBP4, MTSS1, ABR, SUGT1, PROK2, TM6SF1, CNNM3, ZNF256, LTBP3, PRDM11, PGAP6, GRINA, NEB, ERMARD, DNAAF5, TCF7L1, ACKR5, FMNL1, PRDM4, RNF207, HSPD1, SLC41A2, RAPGEF5, FSD1L, JMY, C3orf52, FOXQ1, CBLN2, KANSL1, PRNP, TMEM131, SLC19A3, MPZL1, CABLES2, CYGB, URI1, HOXD10, SLC4A11, C9orf78, PAG1, AGRN, DHX35, ABTB1, PTPN2, NF1, RCOR2, PIP4K2C, SPEG, SDK1, GLS2, CCND3, HEYL, MMP23B, KHK, WIPF2, PPM1H, CHD5, NTNG2, CACNA2D1, MAPK1, PHF21B, NECTIN1, OBSL1, CHAT, ATP10A, ERICH1, TXNL4A, C19orf12, BNIP2, OSBPL8, BAMBI, LEPR, NMU, MTCH2, CLCN7, PRSS16, ADAM32, DNAH10, TANGO2, CIMIP1, NOXA1, ANKRD33B, PITX1, PTPRS, MRPL21, CCDC71, TBC1D16, UHMK1, GPCPD1, KCNN3, ZMYM5, TBC1D8, COMP, DPP10, LRRC73, TCF24, JCAD, GJB6, ELAVL2, GAPVD1, SLC39A14, TNRC6B, USP14, THOC7, GALNT17, TBL1XR1, EP400, PAX5, PARD3B, SLC44A2, ZNF514, FGF9, PYCR2, BAG5, STK24, STX11, ST3GAL5, CAMK2B, SGCE, GCC1, SRM, RPGR, HR, LHFPL4, MYD88, TAF4, CAPN10, SMIM5, SEMA6A, ADM2, RETREG2, TMEM170A, UXS1, NAE1, HNRNPAB, ZCCHC2, STAG3, TLX3, PLEKHA2, ARVCF, SPIDR, KATNB1, AGO1, KCND3, RNF130, SLC27A5, NR3C1, NKX1-1, USP39, ENGASE, CABYR, ZIC2, SCN4B, FRAT1, ZBTB24, PHF8, HBEGF, MAPKAPK3, APLP2, PLOD1, ST3GAL1, ZNF536, KCNT1, DDX54, CHTF18, GAPDH, ICMT, MAP3K11, DPYSL5, LRIG1, SLC35A5, CCNG2, CPT1A, PPP2R3B, SLAIN1, GCKR, ADCY2, LRRC14, CNN3, CCDC85B, FOXJ3, YEATS2, BFSP1, SHE, TFCP2L1, SPOCK1, PDK3, RNF19A, NDOR1, SOX12, HPS6, SIN3B, CELSR1, SMARCC1, EFS, BAX, RAPH1, MAP3K1, AAK1, HRAS, MRPS34, UCKL1, MYB, ORAI1, FHL2, TMEM176B, MICALL2, RYK, PFN1, SLC35E2B, MPV17L2, SSBP4, RUSC2, HDAC10, GPRC5C, MROH6, RCN1, PAQR9, NT5DC3, PLPP2, OARD1, SIX4, CHRNA3, OSBPL6, XKR9, NANOS1, CLTB, AGAP3, CBS, NKAIN4, SMPD2, BRMS1, TMEM8B, FKBP10, THEM6, MGAT5, RNF187, FAM174C, H2AC16, R3HDM4, ARID5A, PFN3, DNASE1L1, ASS1, FEZF1, RNF208, PPP1R3F, EMX1, DOK7, ISM2, HIF3A, AFF2, RTP4, PDE8B, TRIM33, IRX1, CISH, AP2A2, RMC1, EHMT1, LRRC4, NIN, IL18R1, HAGHL, NR4A3, DERL1, DRC5, VSTM2A, ITPR3, CRYZL1, ACER2, HOMER3, HEBP2, MNX1, ZNF12, PCBD2, TRRAP, ARHGEF1, ST18, SLC17A6, ZNF775, PPEF2, SLC20A1, LRRC25, DSCC1, CHRDL2, SERP1, CDCP1, NKX2-2, SCUBE1, CREB3, SNED1, CYTH1, CDC25B, NEK4, FUBP3, TBC1D9B, ARTN, SMAD7, BCL7B, YPEL1, SLC25A10, MYO1D, GCGR, ATP2A1, GLUD2, SLC15A1, IDUA, MAN1A2, NUP43, GSC2, BMAL2, VASH2, SHMT1, SRD5A3, CTNNB1, ZNF839, SCN8A, ANXA4, ERGIC1, TECR, SIGLEC15, SLC16A5, CRIM1, DOK6, ZNF583, SPMIP6, ADAMTS1, OST4, SLC2A6, FH, FSCN2, ACACA, IQANK1, GATAD2A, CLN5, SLC35G6, PDPN, PALM2AKAP2, VMO1, PDK1, AMD1, FGFR1, DNAJC6, ABHD5, SH2D4A, RUSF1, EPAS1, BHLHE40, DLX1, LINGO1, LIMS2, CYP1B1, EGLN1, LYN, SETBP1, NELFA, RHCE, ANKK1, PDGFA, MPHOSPH6, PSMG3, JSRP1, EZR, STAT6, PCMT1, CEP97, FZD5, KCNG1, DFFB, FNIP2, NPAS4, TP53I13, TSC2, UBN1, TTC6, DUSP22, RASD2, ASB1, SH3RF3, PAX6, TRADD, GMPPA, GNB4, HPS4, KHSRP, ZNF337, ZC3H18, MARK1, HMX1, ABHD14B, NME3, COL9A2, TRIM65, SPG7, HPCAL1, TBC1D24, DVL1, MAMLD1, H2BC26, ENDOV, GRM4, DOT1L, DENND6A, C2CD4C, BEAN1, NUDT16L1, NIBAN3, IQCJ-SCHIP1, P4HA3, DEPDC7, SEC31A, PLEC, MYRIP, FAM91A1, AMER3, CHKA, HSD17B1, SH2D3C, EIF5A, RBP7, SIAH1, SLC12A2, RBPJ, MTERF1, LPAR1, CIBAR1, CLIP1, JMJD6, RFX4, EXOC3L2, JPH4, MAP1LC3A, RAMP1, MYO15B, OPRL1, GRIK3, TBX5, MEST, WDR1, PLBD1, MAD1L1, ANKMY1, LIMD2, EPO, PTMA, ATL2, ZNRF3, NCK1, GADD45B, RHBDF2, BARX2, CGNL1, ITGA6, SMG6, OSBPL10, SRSF6, DAO, MFSD6, SLC25A4, LRAT, RECQL4, TINCR, PAQR8, NF2, MAP3K3, TCEA2, PROKR1, DGCR6, ANKS3, PRODH, RPS6KA2, PGD, CCNF, SDC1, ACOX3, PURA, MMP25, PNPLA6, COL18A1, KREMEN1, PDAP1, SKI, ABI2, HENMT1, ZNF512B, MANEAL, PTK2, SRD5A2, PKDCC, SULF2, ATXN7L1, RHPN2, FJX1, ACAA2, LGI2, RPL35, PLEKHF2, METTL23, SEC61A1, NCOR2, MYL3, IER3, EFR3B, PDIK1L, GSE1, SLC4A7, GBP2, GIT1, LTBP4, TENT4A, MAP2K7, CTNND2, CDK11A, MZT2B, PIP4K2B, USP44, CXXC4, CARMIL2, VPS53, SERINC5, ANK1, XXYLT1, ZNF75D, PHPT1, G6PD, U2SURP, FOSL2, CEBPA, SLC6A9, IRAK3, NFAT5, IFT54, ZNF497, PCSK2, ROR2, PNMA8A, ZNF527, ALKBH5, RAI14, ARHGEF2, TSPAN10, CHSY1, VPS16, GLIS3, SIPA1, BMP4, RNF111, SLC22A23, LCK, SNX9, MFGE8, RAD23B, LRRC58, TWIST2, PAX3, CEBPG, CACNG4, ATN1, RAB40B, ANXA5, IL6ST, EFNA1, UGGT2, NMT1, TLK2, AXIN2, TRIM47, P3H4, ELOA, ZFP36L2, SYNGR3, RPS15, PNPLA7, GLRB, FOXN3, EIF4G3, GUCY1A2, TXLNA, TFAP2E, RRBP1, APTX, DDX51, FBXO38, MBD2, ARHGDIG, ZDHHC23, PTGER2, REEP5, PRSS27, RAB24, ACAA1, ALG11, NFATC1, SCARF1, BMI1, PBX3, RNF180, PIM1, SEC22C, LRRC1, SPATA2L, CHAMP1, SNAP29, CNOT2, HOXA7, NAA38, NOC4L, CNR1, MVD, FOXK2, DDX19B, FA2H, CCDC170, NXF1, PSD3, GGA2, ZBTB14, BICD2, HDDC3, CDKL3, ZNF513, SLC9B2, ZNF70, ISCA2, DEGS2, NFIL3, ZFAND2B, NOC2L, RNF213, ARPC5L, DGKQ, FMO5, POLR3H, RANBP1, RPS6KA1, SP9, HIPK1, SYTL1, ACAP3, CLK4, DOCK9, TBC1D5, TAFA5, SRC, NR2F6, BCL7C, PAPLN, CSTB, WDR90, MATN1, INSIG1, RXRA, GPSM3, TUBB2A, MST1, SPIRE1, MAPK4, CASP2, HIVEP2, SULT4A1, ARRDC4, KIF26A, TJP1, MPST, APBA1, CAMK4, ARK2C, NADK, RNF215, UHRF1, ATG3, CRLS1, TMEM165, SRRD, RAB11FIP3, LITAF, POMZP3, DGAT2, MAP1LC3B, KIAA1671, LAMP1, DEAF1, NEURL1, CLDN7, MTA1, POGLUT3, LRRC8D, CDAN1, MBP, FOXP4, EIF1AX, ACYP2, ZNF236, SOX8, FAM131A, FKBP1C, MARK2, PELI2, TMEM59L, FZD3, DHRS13, TBC1D25, MAPK8IP3, CPQ, PKD2, LCORL, CXCL16, PCDHGC4, ERC2, NLRP2, TIAM2, PFN4, MYO19, GLTPD2, SLC7A6, NSG1, CTPS1, POLE4, C18orf32, FLII, DLGAP1, KIF21A, SYNGR2, CD63, GTPBP3, CFAP298, SNAI1, VANGL1, EXOC3L4, ESYT2, COL4A2, ZC3H12C, FGFR2, TRIM17, MRAS, SYNDIG1L, EXOC6, SORT1, PLXNB2, GPRC5B, VSTM1, MGLL, GNAS, STX16, PI4KA, HOXD3, URB1, COMMD6, TP73, MAP2K4, SCRIB, VENTX, KCTD12, ACAP2, LPCAT2, CEP78, WAS, AMZ2, ZFP41, HOXC9, HOATZ, PPL, NRCAM, VWC2, UBALD1, TEAD3, AFDN, TTC9C, MZT2A, CLYBL, UBE2Q2, PTCD1, HMGA1, BLCAP, SCARF2, LZTR1, CYBC1, CDPF1, TOB1, CAMKK1, LRFN2, FBXO33, TMEM163, GNL3, RPUSD1, CNTNAP3B, SPTBN4, COQ8B, SLC25A37, SHCBP1L, MACROH2A1, NR2E1, UBE2QL1, ANKRD54, ARHGDIA, MFN1, PHC2, SYNCRIP, NUMA1, H4C12, SDF4, JOSD1, TRAPPC9, ZNF646, OLIG2, PUM2, RYR3, SDF2L1, FAM13B, WIPF1, TRAPPC10, USP20, ATP6V0B, FBXL16, VAV3, IGHMBP2, SKA3, EIF1AD, INKA2, SLC17A9, DRD1, TPRG1L, THSD1, AK5, USP36, NKAIN1, ZNF354A, ATP7B, FLYWCH2, KIFC2, GINS4, GMEB2, ARID3A, LRRK1, MEAF6, TTC12, C1orf50, DNAJA1, HSD17B10, SLC4A10, KCNIP4, TAOK2, WIF1, TPRN, B3GNT4, GSK3A, NBEA, NFATC4, GSPT1, CGREF1, PPM1J, SHOX, KL, DRD4, CHTF8, EIF4E3, HES2, CTBS, SEMA5A, ODF2, HMGN2, HEXD, FAM20C, ZNF316, SRR, PPP4R3A, GSTM3, PDPK1, HLA-F, EIF2A, SPAG9, SEMA4D, JUND, NECAB3, FAHD1, CERCAM, BARHL2, BMP8B, NDUFS2, SCARA3, FASN, CYB561, FBXO2, NTHL1, ACSS1, RUNX3, HIVEP1, IQSEC1, MGAT5B, BRF1, ZNF668, VWA5B2, COCH, EPHX4, CCDC180, SFPQ, ZFAT, PTPN20, KARS1, KCNB2, SECISBP2, SYNJ2, ACADS, MRPL12, MAP2, KIF1B, KCNC4, SV2C, WNT10A, RAD51B, PBX4, CREBZF, NDRG4, VMA12, CARM1, HIC1, LRRC56, PAQR4, DNAI1, PLPPR5, CRACR2B, ZNF367, FEM1B, TMEM52, ASB3, ANGPTL6, OSBP2, GPR17, ZNF704, SCAP, DES, HOXD8, GPR139, GAMT, PTCH1, RABGGTA, WDR91, PRKAR2A, KLHL11, SMCHD1, CYB5R2, NUBP2, TBC1D31, HHEX, RAPGEF2, ENAH, TBC1D14, SMURF1, RNPS1, CCT6A, TOX2, AKAP8, NTNG1, MAK16, GATA2, SPAG6, ATP13A3, SOCS2, ANKRD36C, CRACDL, MYO1C, CPSF3, CACHD1, MRPS17, TPPP3, ATG4D, EXD3, ZFPL1, RUNX1, GALNT13, DUSP7, TBX20, PXMP2, ADAMTS9, AMZ1, C15orf61, ZNF669, UBIAD1, NDUFA3, MED15, NOM1, GFI1, TST, PERM1, ZNRF2, CBFA2T3, LRTOMT, PIK3R4, MYT1L, YWHAZ, UST, TFDP1, TPST2, CHST12, ATIC, SOBP, MSANTD3, PBRM1, LRRC24, FAM153A, ATP2A3, ZNF521, FAM20A, MAN2A2, TEX10, YAF2, ATP1B3, TASOR, BTG4, ZMYND19, AFAP1L2, WIPI2, PRIMA1, MYO1F, KLF13, LPAR3, SAMD11, SULT1B1, PEX11G, ZNF584, SAMD14, RNF145, TCF7, CTDP1, KCNK10, HOXC4, OAZ1, ST20-MTHFS, C8orf82, PRRX1, THOC6, NXPE3, LTBR, MAGI3, MRPL40, H2AZ2, CNTN2, KIF2A, CUL4A, SAXO3, FAM110B, BCL2L11, SH3BP5, HCFC1, RAMP2, POU2F2, SCN5A, PRDX2, RPE, PITHD1, TRIM11, CPD, NALF1, MAP1B, DPYSL2, BCAR1, RREB1, SPACA1, ZMYND11, KCNC1, CDK2AP1, SMIM45, FAM107B, TRNP1, ZNF517, SLC29A4, SCD, DST, ING1, CUX1, IL20RA, SLC15A4, DNM3, TBC1D7, CENPVL3, SLC45A4, TGFBR3L, ENTREP2, ABCD3, DYNLT2, DNM2, PABIR2, UBE2F, MRGPRE, OLIG1, WTIP, ZGPAT, NAPRT, PLCB2, EPB41L4A, CIAO1, IGF2BP1, KCNAB2, DOCK5, FAM53A, OPN3, NLRP12, FAM221B, OTUD7A, HCFC1R1, WDR53, CFL1, PRKDC, EWSR1, CCDC78, APPBP2, CDC42EP3, TPMT, CMTM2, GPC2, POFUT1, OR5AC2, RAI1, GRK6, INPP5F, SLC4A4, GALNT14, RFX6, GATA3, FLOT1, TENT4B, SUSD1, CAPN5, RSRC1, IGF2BP3, SKIL, CABIN1, FBXO41, SCRT1, LARGE2, PSMA7, ATP2B3, NDUFA10, ANKS1B, ZC3H14, SMARCA4, WHRN, ADNP, TMEM250, SOX7, ECRG4, DRC9, EPHB6, CACNA1F, MTA2, H3C7, NKX6-2, GK5, ZFP62, USP7, TCF4, PSIP1, DNPEP, PTPRG, MYO5B, TOR2A, VPS4A, GPR156, CAMK2G, SPON2, FBXO44, MAVS, SFRP1, HS2ST1, EPB41L1, MPC1, CPAP, ZNF280D, HECW1, HHIP, ZNF692, CACNA1E, SPATA20, SLC49A3, WDR82, TMEM187, DEPDC1B, TMEM42, EOLA1, CARS2, NUCB2, PTTG1IP, PDE3B, ABHD6, IRX5, C1orf159, MYO9B, SSC5D, DICER1, SLC26A5, GCFC2, SELENOO, C2CD2, ARFGAP1, EPHA4, OSTM1, PBX1, PPP1R14A, PLK3, EIF4ENIF1, ELN, GALNT10, TUG1, FBLN2, BEND6, PCCA, CCDC62, CHRAC1, AP5S1, DTD1, TMEM176A, FAM169A, TCF25, HOXD11, NIPSNAP2, OTX1, CPSF4, MGRN1, ENDOD1, ZBTB21, ERBIN, APOB, DUS1L, SLC30A4, KAT2B, IRF1, MYRF, RDH10, ZMYND15, JRK, WDR54, ISM1, YIPF2, TMEM132D, DMGDH, INSM1, KIF13A, TMEM135, CRIP1, PLEKHG3, MEX3B, CKB, FOXA1, HERC3, CNPPD1, ATG16L2, PLXNC1, RASGRF2, C17orf67, KCNS2, SHISA6, AP3B2, C17orf58, PCBP3, GNB2, TIMM29, ANP32B, PIDD1, KATNAL2, SERTAD2, TERF2IP, PPFIA3, FBXO31, C8orf76, KLK6, DNAAF8, MCM4, EDC4, CPM, SCAMP1, GRB10, ADAMTS18, AP3M2, BID, RNH1, PHF1, HS6ST3, RCE1, MCF2L, LACTB2, SMPD4, SLC35G1, CACNA2D3, SIVA1, CLUH, UBC, GABRA5, SLC31A2, PRKCZ, TSPAN31, EME2, VASH1, AK4, AKR1E2, PIGY, GLYR1, GFOD1, ANKRD65, IL17RD, HES4, FAM78A, UBE2D2, EVI5, YY1, ADAMTSL4, HDGF, RELCH, SH3BP2, FBXO21, MKX, MYCBPAP, RHOF, SVOPL, CHRND, FAM53B, FAM168B, BEGAIN, FNDC10, ZNF449, NPTX1, NOX5, ENO3, FOXN4, SAMD4A, CIRBP, IDH2, NRXN2, TDRD10, GARRE1, PHLDA3, PRPSAP1, CIZ1, CHRNA4, PLAGL1, FAM229A, MORC2, MYL12B, HECTD1, DCAF12L2, INSM2, CYP2A7, FAM228B, PDGFB, PRPH, TRMT2A, AMOTL2, AJAP1, ACOXL, SLC25A39, TTLL4, RNMT, POLDIP2, GRM8, KCMF1, PKMYT1, HP1BP3, NUDT3, RASL10A, CCDC8, ZDHHC11, ENOSF1, NKTR, PLK5, VAMP7, USP34, SLC66A3, MBOAT2, NPAS1, GPER1, HSD17B14, DIRAS1, IFNAR2, NFIX, SHFL, KCNK13, MUC1, TAS1R1, SLC2A4RG, IKZF2, REEP2, ARHGEF28, NHSL3, REST, MUS81, ADCY1, ATP6V0C, ZNF597, KCNQ1, ARL5A, HEY1, TJP2, SPINT2, EVC2, IL17RC, RASSF1, AUH, PPP1R36, POLR3D, SATB2, EMILIN3, PLXNB1, GPC1, LSR, UBAC1, PPHLN1, SEMA4F, CD83, YBX2, ANXA3, EXOC3, SLC4A5, ITGB5, DIPK2A, GGNBP2, CTSL, HNRNPA3, ACHE, LPGAT1, CCND2, RASL12, UNC79, CDT1, HSPE1-MOB4, ELOVL2, HIRA, IKBKG, FBXO17, CRHR1, NLGN4X, ERFE, XYLT2, DNAH9, RMP64, ZBTB4, NAPA, KCNIP3, UBE2E3, DUSP8, CMIP, SNN, MPO, EHD4, SLC25A24, DGCR8, RASL11B, UBE2B, EEF2, SNTB1, FUT8, TNFRSF18, YWHAQ, CSGALNACT1, PWP2, UTP4, AP2A1, ATG4B, PDZD2, C3, FAM135B, NOTUM, UFSP1, NOVA2, IFNLR1, ENPP1, NAA60, DCUN1D5, BCAS4, ECPAS, GBX2, FAM184B, ARHGAP31, UBE2E1, SLC27A6, SMTNL2, SSH1, KIFC3, ZIC3, HOOK3, PTPRA, HDAC11, PRC1, EPHB2, SMAD3, LSM14A, PLA2G7, TSNARE1, RNF170, PSPH, FAM151B, STAT5A, PIWIL4, PLEK2, PFN2, LEPROT, FAT1, CLIP2, ARHGAP42, NGB, SHROOM3, SPTBN1, PRKCH, H1-10, LRRC45, JARID2, NRP2, DIP2C, MTCL1, COQ8A, MDGA1, NPLOC4, MIER3, PLCG1, MGA, NPEPL1, FNDC4, DMWD, PET117, ZNF362, RELN, YPEL2, MEDAG, COXFA4L3, CACNA1A, C4orf36, SRCIN1, SCMH1, SIRT1, RTN1, SORBS3, LETM1, ZFTRAF1, AP5Z1, SLC35E4, CALHM6, CRK, C19orf73, QKI, TCF12, PRELID1, BRD3, SYT12, EBF1, NPY, RHBDD3, PTH1R, BDH1, SPR, TMEM80, APLP1, ZNF713, FBRSL1, TAF1, MYOCD, MAN1C1, PSEN2, FZR1, GRAMD4, PCGF2, MC1R, ARHGEF4, BUD31, SLBP, CGAS, MBTPS1, UPF3A, MARVELD2, ISYNA1, PCDHGA11, SRGAP2, NUP50, PLEKHA5, SLC27A3, PGS1, BBLN, APP, CDK5R1, KLHL35, QTGAL, WDR86, MAFA, IQGAP2, LRRC10B, RHBDL3, TFAP2A, PIAS2, ZNF628, NDE1, INPP4A, SEC14L4, AP1S3, CSNK1G2, ROCK2, HNRNPL, SLC46A1, PIAS4, PIP5K1C, NEK5, KDM4B, DNAH1, GABRG3, NGFR, BAG2, SREBF1, KLF4, PHF21A, CDH4, PISD, OTP, KLF10, TRAPPC14, CYP27C1, SLC19A1, RCC1, PHKG2, PDE7A, PUSL1, IRX2, WRNIP1, GPR146, ANKS6, RGS3, RIMS1, HOXB3, PCID2, LRP8, SKAP1, ARHGEF17, NDN, ABCB1, STIM2, SMAP1, LZTS2, PPIL6, KLHL23, ALMS1, ADRA2B, KLHDC4, CDK16, DNMT3B, MFSD6L, MICAL3, FZD7, PATZ1, ZNF423, TONSL, PTGES3, EML5, SYNM, TPST1, ZNF496, PCED1A, PCDH9, MYO6, PTPRD, PPP1R9A, TTYH3, GRIN1, SEL1L2, PIEZO2, MGAT3, CCDC149, GNAO1, FAM120B, GRB14, GAK, PDXK, EFNB2, ZNF860, AUTS2, RTKN, NEO1, TTYH2, HOXB4, ATP2B1, HECW2, GABRB3

Column: thnov12p0459s5.xlsx-Sheet1-Unnamed_87
Caption: Supplementary dataset 3  Click here for additional data file
Genes (217): C8orf82, PTPRS, FOLH1, CYP20A1, RCOR2, HEATR4, EXOC3L4, LEFTY1, HSPA2, GPR83, ABHD14B, DHPS, ULK3, SMIM45, MLF2, CFAP44, CNOT2, CCND3, RPH3AL, SH2D4A, OLIG2, AHRR, ADCYAP1, PON3, HOXD8, FOXF1, PLD6, TMEM132D, SCARF2, MEX3B, AGRN, SCARA3, COQ8A, AKR1E2, TNFRSF9, YY1, MCF2L, SPIN2A, CREBBP, PRIMA1, PCDHGA11, AK5, RHPN2, HMGA1, ACAA2, CPAMD8, SLC4A10, PDE6B, PLEK2, MGAT1, CMIP, NELFA, HOXA7, GLIS3, DES, SPON2, MTA3, GNAS, FRAT2, CCDC80, PPEF2, TBC1D9B, ZFYVE28, PLAUR, TM6SF1, POMZP3, GFOD1, CERKL, ARHGEF4, CYBC1, PTGER2, ZNF707, SPSB3, PRKCSH, GJB6, POLE4, NANOS1, NPR2, DCTN1, NFATC3, MBOAT7, HOXA9, SESN1, GNAI2, CPQ, TBX5, LHFPL4, ENTPD8, TTC9C, MORC1, SOBP, DHRS4L2, PRTFDC1, AP2A1, IHO1, BLCAP, CAVIN3, CALHM6, MYT1L, DLX6, SLC27A6, GRB10, HOATZ, HOXD3, SRRM2, FBLN2, ANKRD11, CHMP5, COL27A1, CASZ1, SPTBN1, C15orf61, SPG7, ACVR1B, GARNL3, SIGLEC15, DNAH10, KCNQ4, CYP1B1, TBX20, ERG, CYYR1, RASAL3, PTTG1IP, EIF4E3, EIF1AX, KREMEN1, CRIP1, BTG4, DUSP22, UGGT2, STIM2, IRX2, MTSS1, NR4A1, PEG10, SACK1F, EMP3, UBE2Q2, PON1, EGLN2, PRKG1, WWC2, IGHMBP2, ACSS1, DOK7, LRRC24, NEUROD1, MSX1, PFN2, PLEKHF2, HOXA4, PRDM16, SLC2A14, RNF208, FAM53A, HOXB3, BAX, CMTM2, FMNL1, ARHGEF17, OTUD7A, DPYSL2, SHROOM1, BAG1, MTCL1, ZNF492, ATP1A3, H2AC16, ZNF232, ATG3, MFGE8, C3orf52, SLC35A5, ARC, DEK, SYCE2, HDLBP, PSMG3, TRIM8, SIRAL2, PTMS, RASA4, LFNG, CSGALNACT1, SMPD4, HIVEP2, EFS, RET, AK4, MZT2B, GAREM2, RASIP1, MBP, H4C12, MNMIP1, SPOCK1, NUBP2, IDUA, FZD7, PLEKHA7, ODAD1, MATN1, RASD2, DMRT2, CRACDL, HOOK2, CBS, PPP1R9A, PAQR4, PHPT1, MARK1, SAP25, BMP4, SLC27A5, MRPL21, SCNN1A

Column: thnov12p0459s5.xlsx-Sheet1-Unnamed_93
Caption: Supplementary dataset 3  Click here for additional data file
Genes (176): MXI1, YBEY, SMTN, MYO10, FLII, ALOX15, TTC24, ATP1A3, TOP1MT, EBF2, DLX1, TBXT, PTPN3, GAREM2, DCTN1, RPN2, GUCY2D, VPS9D1, ARID5B, KCNN1, HSF4, ADAMTSL3, SYCP2, IFNGR2, PCYT1A, ANHX, SLC22A2, PTGES3L, FAM217B, F7, PSRC1, TTC34, FAM153A, SLC34A2, UBAC2, CCDC68, EIF4E3, RET, ATG4B, PHLDB1, WNT5A, TMEM176A, SP6, FHIP1A, RHOC, PAX3, NFATC1, CALHM6, RGS20, DNAH10, NKX3-2, TXNRD1, FAAP20, MGAT1, CYP4V2, TNFRSF9, COL27A1, CELSR1, ADRB3, FBP1, FGFR3, MAP3K7CL, LINGO2, CIAO3, PXDNL, SEMA5A, CNOT3, GATA2, NRXN2, AMDHD2, PLXNC1, TAMALIN, PASD1, GNAS, TMEM176B, IRX3, GPR162, DNAAF3, HORMAD2, SORBS1, NEFM, TBX3, HOXD12, GFPT2, GPR83, GALR1, SIMC1, FEZF1, MAPK8, TIMM44, GEMIN4, SLC18A2, SYBU, PRDM13, WWC2, CPT1C, CDKN3, IGSF9B, MICALL2, TRIM59, INSYN2A, GRIK3, HMGA1, TSPAN31, RFTN1, CGB1, HOXD13, SLC2A14, MYRF, ARHGEF33, BMERB1, FOXA1, SNX10, GNAI2, TP53I11, IRF8, ERICH1, FBXO11, CAVIN3, RPH3AL, MOV10L1, RFX4, PRDX4, MYO1C, HOXD10, EBF3, TLX1, HOXC12, RGPD8, ZAP70, DCDC2, LFNG, PKD2L2, CXXC5, PEG10, BCKDK, RAET1G, GLB1L2, WWTR1, WNT16, ZYX, BARHL2, GABRB3, MTA3, APC2, AHNAK, CARMIL2, SPEG, TNNT1, AGAP2, PYCARD, BAIAP2L2, GHSR, SGCE, EPHA1, DHPS, PCDH7, KLF6, AGMO, PRKCZ, MIEF2, CLIC5, ZNF707, CHD2, COL9A3, ATF7IP2, ISL2, MNX1, CCDC80, PAX6, C2orf81, TNK2, CCDC177, KLF11, TBX4, NOP14

Column: thnov12p0459s5.xlsx-Sheet1-Unnamed_99
Caption: Supplementary dataset 3  Click here for additional data file
Genes (217): KIAA0753, NANOGNB, AGAP2, ZNF597, HS3ST4, RASGRP2, POU6F2, NOP14, BRMS1L, ITIH5, ZNF331, ST8SIA4, ATG4B, GPR83, PKP1, SLC18A2, EN1, CCDC137, MAD1L1, OSMR, SLC6A12, TRAF3IP2, GABRA5, AP1S3, PAX8, SAMD11, FBXL16, MSLN, TBX3, BLCAP, TBXT, SLC22A2, GNAS, NEURL4, ADGRL4, CPED1, SH3TC1, TAMALIN, GDF3, KLF11, TTC39B, SH3BP2, PLEC, LRRC15, OXLD1, CMYA5, EIF4E3, CACNA1C, PIEZO2, GPR162, NSUN4, GAD1, NFATC1, ST6GALNAC6, ANK1, C1QTNF9, TNS1, HOXC12, ARID5B, CD82, RNF166, CPT1C, IZUMO4, PKD2L2, RNF17, KRT80, SP6, FOXA1, MNX1, MEST, PAX6, MYO10, PRDM13, HOXA3, ATP5MK, TFAP2A, CASTOR1, RPN2, EPHA1, SP5, TMEM176A, ZMIZ1, GABRB3, CACNA2D4, NKX6-1, DNAH2, PTPN3, DMRT3, ITPR1, FRMD4A, TOX3, FBP1, TSHZ1, SPTBN5, DPT, SDC3, MIS18BP1, BARHL2, DPP10, RABL6, SMNDC1, TGIF2LY, TRPM7, SLC34A2, MYRF, GALNT9, LGMN, CELSR1, YBEY, SLC13A5, PTPN5, PLEKHJ1, ZDHHC14, ZNF707, DHRS9, PPFIA4, DEFA5, PTGR3, ARHGEF33, GFI1, TNNT1, TMEM198, ADAM33, TNK2, SPRED3, HNRNPC, PAX3, CACNA1E, TP53I11, LARGE1, RBM4, CLIC5, FLOT1, PHF2, YJEFN3, OBSCN, TSPAN31, TTC24, SF3A2, ATP13A4, NAA60, RIN1, RUNX3, HLX, SFTPD, PFKFB3, MXI1, HSF4, SLC9A3, KDM5D, ERVMER34-1, DYRK2, CCDC177, SLC17A4, MDFI, SLC12A2, SLC25A39, BCL9L, ERICH1, RGS14, PKD1L1, HOXD13, CLCN2, GATA2, MAN1C1, ATP1A3, FAAP20, CLEC4C, PCYT1A, BNIP3, SORBS1, PAX5, AGMO, HORMAD2, CCDC68, EBF3, TXNRD1, ARHGAP44, HOXD12, MXRA8, BAIAP2L2, CDH9, CYP4V2, FNDC1, KLHL2, GRIN3B, PIK3C2G, KRT17, PSRC1, TLX1, CCSER1, SEMA5A, LRRC72, INSYN2A, KCNN1, OR2L13, IRF7, FEZF1, GREM1, TRIP13, GALR1, GFAP, SIMC1, POLR2F, MED24, TRIM59, PYCARD, IRF8, RFFL, ADM2, PHLDB1, FZD9, ADRB3, PAGR1, DLX1, MRPL34, SNRPE

Column: thnov12p0459s5.xlsx-Sheet1-Unnamed_105
Caption: Supplementary dataset 3  Click here for additional data file
Genes (791): TAS1R1, STAT5B, SCARB2, C21orf58, FZD8, PTDSS1, DHX32, ZSCAN32, GAD1, ADSS1, BCAR3, MCF2L2, HIPK3, LPGAT1, ACAP3, TSTD1, SPACDR, ARPC4, TMTC1, RPL3L, ZFP36L2, RTCA, TBC1D9, MT2A, E4F1, CDK2AP1, SEC24B, SCARF2, FAM177A1, AGPS, TM2D3, MAP3K3, F11R, PAQR3, CHN2, MGRN1, CASP8AP2, SLC27A5, ASAP2, REPIN1, JAKMIP1, LSP1, SFMBT2, SLC10A4, SLC6A12, HMGA1, GFI1, CIAO1, BBIP1, NDUFV1, NARF, POLR1E, TNRC6C, CRELD2, ARFGAP2, LENG8, KIAA0825, ANK1, UQCRC1, FANK1, MAP4K1, CORO6, SFTPD, ADM2, FAM47E, TAOK1, CYTH2, HOXC9, PITPNM1, ZFTRAF1, INPP5A, PHYKPL, LARP1, HM13, NRXN3, CCDC127, SP5, ESRP2, CCNA1, SLC35E1, P4HB, HOXA5, ZNF518B, BRD1, ANKAR, SLC16A3, ZMYM2, REV3L, PRDM2, MARK1, GGPS1, MYCL, MYO1B, RAVER1, FBXL20, MAPRE2, JOSD2, ATP6V0B, TACC1, ABCG1, MUC5B, COTL1, MYL5, ONECUT1, FBXO39, IRF7, NOL8, PUF60, PAIP1, HAUS4, ESPN, DALRD3, ATP6V0E2, WRN, ACTN2, WDR62, VAV3, MRPS2, CRYL1, GFOD1, PTH2R, HEMK1, CEP164, RABL6, PDGFA, PLXNA2, FOXD1, GRB10, DIS3L, AMZ1, CYB5A, TTL, PPP4R4, H4C11, SEC61A2, TWIST2, DAPK3, KCNS3, DNAJB2, HDGFL3, TBK1, ZSWIM6, NR3C2, NUMA1, PEX19, NPTXR, ADRA1A, CNDP1, NADK2, DYSF, SLC4A4, SYTL1, CBX1, PRPH, EIF4ENIF1, TPT1, KPNA5, TAFA4, SACK1H, FBXL8, PURB, RHOBTB3, LAMA5, TGFB1I1, DHRSX, RAPGEF2, FRMD8, DYRK2, YWHAB, HSD17B12, SMG6, TP73, ETNK2, CPNE7, YBEY, ARHGEF7, CPNE1, RBM12, HAGH, HTR7, PCDH19, MEGF8, OR2L13, SEL1L3, ORAI3, SHOC2, RYR1, KIRREL2, LMO2, NPM1, EFS, SPCS3, HSF1, PER2, TRIP13, UBE2O, SPATA33, PLCL2, SMARCD3, CHIC2, ZNF331, MEST, CBARP, BTBD19, PLEKHG1, AP3B2, PRSS36, GSX2, STK11, NAA60, GATD1, CENPB, AMIGO1, ACSS1, SS18L1, CFAP97, PAQR4, KIAA0513, NECTIN1, CHIT1, SOX11, JPT1, CSTB, CELSR1, CDHR5, LTBP4, REEP5, TUBA3C, EIF5, EXOC3L2, CNR1, LAMC3, HEY1, KIF2A, CCDC63, FLT4, SH2D3C, LPIN1, C11orf91, C1QTNF12, TXNRD3, SFI1, ZNF292, LMNTD2, MRTO4, PNPLA2, EFNB2, KRIT1, NR1H2, GNAS, SRGAP1, TES, FAM53A, UBALD1, DZIP1, EML5, FHOD1, GOLGA8A, SART3, OAF, SFMBT1, SGSH, IKZF1, RGS14, TUBB, IQSEC1, SLCO3A1, MAU2, CERT1, BLCAP, KANK3, DNAJC18, WSCD1, ADAP1, SLC12A7, ANTKMT, BPTF, RASD2, FBXO24, CCDC88B, NR2E1, SLC26A11, SLC9A3, RSPH10B2, GBA2, PSMA7, TNS1, SEMA7A, ANKS1B, TMEM184B, IFT140, DCUN1D1, ARHGAP22, PFKFB3, PDE2A, AANAT, HEXB, PLCG2, NTRK2, THOC3, STXBP5, PGPEP1L, GUK1, NOS1AP, METTL25B, C3orf80, FERMT2, EXTL3, ANO6, ANKRD29, METRNL, ZNF565, TBX4, DAPK1, ARID1B, ARPC4-TTLL3, MRPS26, TICAM2, GALNT11, ZNF541, KATNAL1, DIRAS3, ZMIZ1, RIMS4, RCN1, MROH6, PCNT, PKP1, TMEM127, TBCD, PREB, PTGER3, AKT3, CBFA2T3, PEX2, ZNF197, EIF4H, AMIGO2, MAZ, DNM2, ZNF32, CDKN1B, ATRN, SF3B2, DOK7, TRIO, BRD4, TBC1D30, ZCCHC14, PLAA, CALM3, PTCH1, ARSG, HOXB6, OTUB1, XPO4, PEX10, LMO4, SOWAHC, GRK2, HLA-DPA1, PNMA2, TCP11, GPR78, LRP11, FHIP1A, ZFYVE28, SLMAP, ABCC5, RERE, SNX11, C5orf24, DGKQ, TTLL3, DHCR24, ZFPM1, DUT, DEUP1, ADAMTS17, PRRC1, CDX2, SNAP29, TADA3, SMAD7, SKP1, NFE2L2, SIGLEC9, GRHL3, MKNK2, CYP2W1, SHFL, ADM, ECHDC3, THAP8, DEFA5, DNER, CPZ, CMAS, SLC1A6, TMEM263, ATXN2, COMMD10, LZTS2, ZNF273, PPP1CB, DEF8, ATP5ME, C21orf91, HAS3, TP53BP2, PIK3R2, SENP3, ATP11A, ATP2B3, GOLGA8B, SUSD5, RANBP17, BAIAP3, RUSC1, DDAH1, LRIG3, UBE3C, METRN, SAFB2, RGP1, CHMP1A, GPR137, DRD4, UROD, DHRS11, LZTR1, TFAP2C, ACSL4, PRELID3A, SF1, FMNL3, BOP1, CYTH3, TMEM131L, WNT7B, ABHD12, ABCB1, HAAO, PACS2, CTDSP1, ADA, ASB18, FAHD1, GHSR, CDK5R1, FSCN1, PDIA4, SLC35A1, GRIN1, SLC24A2, GADD45G, WDR41, GLIPR2, SLC25A29, MRPS6, PRICKLE1, MIOS, CRAMP1, FAAP20, PARP10, PPP2R2A, ACTG1, PTBP1, GNA13, THRB, TIMM50, LRP12, SLC11A2, C3orf18, GNG4, CAPNS1, PAX6, SAMD12, NIN, ISCA1, GID8, TTYH1, CLTCL1, KCNJ14, GLG1, MALL, SEC11C, TGFBI, DNAH2, TMEM50B, ABTB1, TMEM210, MMP23B, WNK4, PI4KA, ZNF385D, SPON2, PHAF1, IDH3A, HES6, SLC12A2, NUDT22, SCAMP5, ZC3H12D, TRPM6, BTNL8, GALR1, ZNF174, GAPDH, EHD1, LRP2BP, TSPAN4, PROCA1, MCM3AP, PER3, HDGF, ZNF786, GARNL3, PABPC1, SLC52A2, EMC1, DOCK5, DUSP4, TUBA4A, SNAI1, RALBP1, DENND6B, CRACDL, TESMIN, CCDC177, TERT, SIRPA, SLC25A18, NECAB3, WT1, RHBDF2, TRADD, PSD3, SYNRG, TAF4, IFT74, ARRDC3, INTS15, PENK, RAB35, HOXA9, MTERF3, SLC4A3, PTGES2, FBXL6, TPPP3, ABCA3, GREM1, SAMD11, HOXD9, BLMH, PRR5, LRFN2, SLC39A9, GYG1, HMCN1, SLC6A3, ROGDI, DNAJB1, HECW2, PLCB4, SORBS2, MFSD6L, TMEM222, DCAF12L1, DIAPH1, PRRT1, RELT, VWA1, GALNT1, C1orf50, AGAP1, RASGRF2, KHK, ELAC2, STX2, KRTCAP3, RNF19A, CARMIL2, ADGRB3, SDHA, C1orf94, RBM4, ITGB3BP, AMN, NFIB, NAALADL1, RFFL, CTHRC1, CGN, IGDCC4, MDFI, DENND1C, ACTB, CDHR2, OSGIN2, CCM2L, HP1BP3, DDAH2, CELF6, MFAP3L, SLC5A3, TNS2, MRPL23, GFAP, SET, ANKIB1, PABPC4, CLMP, PIERCE1, SCT, TENM4, ALG12, SIRAL2, DCXR, SRRM1, SYNPO, ISG20L2, INKA1, PPIB, WFDC2, NDRG4, DLGAP2, TUBB3, ERH, SLC35H1, ZNF496, DUSP1, MYH10, NUDT4B, HOXA7, CPEB1, MPPE1, ARHGAP45, TECR, LRRC43, AP3D1, ASCL2, BEST2, DEAF1, SNX21, DNAH17, RHOT1, MTMR10, ATP2A2, CCDC136, KLHDC7B, NID1, ZBED1, FOXO3, KLHL35, IL10RA, TAFA5, HGSNAT, MACROD1, PKMYT1, TMEM44, ISOC1, L3MBTL1, EIF3D, LRRC14B, DENND2B, PLEC, POLK, LIG4, SLC44A2, NPTX2, MIDN, ABCC9, LGALS3, ELFN2, YBX1, TMEM107, TMEM201, PPP1R2, PDE8A, LARGE2, RETREG1, FCSK, ZNF775, ANKRD37, GEN1, NFATC1, SLC2A2, CLCN7, PIP5K1B, IMPDH1, ATP6V0A2, CDC25B, SLC25A12, TNNC2, DYNLRB1, TNFAIP2, MTA3, FASTK, BMP7, TMEM80, DGKE, PLPP2, SLC5A2, STAP2, HLA-DPB1, ZXDC, TOX3, DCAF8, ADCY4, MORN1, FNIP2, SLC22A23, MEIS1, LOXHD1, GRB7, TLE1, TMEM170B, CHAF1A, CAND1, ASCC3, WNK1, SLC25A48, CAPN15, NOL9, RAVER2, GDPD5, LRRFIP2, EML2, OSBPL6, HAPSTR1, IAH1, TMEM214, HOXD10, SVIP, ZNF597, MIS18BP1, SVOPL, ASPSCR1, RCAN1, FADS2, SHE, PIWIL4, TRPT1, SUGP1, NCAPG2, CFAP46, CELF5, LRCH4, DISP2, CIB2, LHX2, GAREM1, RANGAP1, EHBP1, PIEZO1, TMBIM6, ZNF800, DYRK3, HLA-DOA, ENDOV, GSTP1, GFPT1, RUNDC3B, HIC1, FNDC1, TERF2, PAPOLB, ICA1L, PTPRG, PRICKLE3, SQSTM1, CABLES1, RESF1, ARC, RASSF7, AP2A1, FNDC3A, POLR2F, HDIP1, MAFF, MAN1C1, KNDC1, IDUA, CACNA1E, KIF17, REPS1, PGM1, TMEM106A, TUBGCP5
